Paper: PMC12472718
Source: Rummagene, which extracts columns of genes from supplementary tables. Genes are given as human symbols even where the study used another organism, and not in the table's order.

Column: molecules-30-03753.nxml-Table_1-Formulas; molecules-30-03753.nxml-Table_5-Formulas
Genes (8): F3 F8 F9 ATP5PF F5 F2 F10 F7
